Paper: PMC9951048
Source: Rummagene, which extracts columns of genes from supplementary tables. Genes are given as human symbols even where the study used another organism, and not in the table's order.

Column: main.nxml--Factors
Caption: MOU Deficiency Codes. The main contents of these twelve deficiency types are detailed in **Table 2**  Detailed descriptions of ship deficiency types considered in this studyF1F2F3F4F5F7F10F11F13F14F15F18
Genes (7): F11, F7, F3, F10, F5, MAMLD1, F2
